Paper: PMC1847948
Source: Rummagene, which extracts columns of genes from supplementary tables. Genes are given as human symbols even where the study used another organism, and not in the table's order.

Column: msb4100134-s7.xls-paralogous_interactions-Unnamed_0
Caption: Supplementary Table III
Genes (32): ARHGDIA ARRB1 ARRB2 ASF1B CAMK2A CASP4 CCNA1 CNBP EEF1A2 EIF4A1 EIF4A2 EPB41 GH1 GSK3B HLA-A HLA-C IKBKE MYC OAZ2 PAK2 PON2 PPM1B PRKAB1 PTP4A2 PTP4A3 SERINC3 SMYD2 STK24 YWHAB YWHAG YWHAQ YWHAZ

Column: msb4100134-s7.xls-paralogous_interactions-Unnamed_1
Caption: Supplementary Table III
Genes (101): AKAP13 ALPI ALPL AP3B1 ARAF ARHGEF2 ARR3 ARRB1 AZIN1 BCLAF1 BRAF CAMK2B CAMK2D CDK16 CDK17 CLASP1 CLASP2 CLK1 CLK2 CLK3 CNNM3 CNNM4 CSNK1D CSNK1E DENND4A EEF1B2 EEF1D EIF4G1 EIF4G2 EIF4G3 EPB41 EPB41L2 EPB41L3 EWSR1 EZR FUS GIT1 GIT2 GSN HDAC4 HDAC7 HMGB2 HNRNPA3 HNRNPAB HNRNPR IQGAP1 IQGAP2 IRS2 KDELR1 KDELR2 KIF5B KIF5C KLC1 KLC4 KPNA3 KPNA4 MARK1 MARK2 MARK3 MSN MYH1 MYH10 MYH6 MYH9 NCKAP1 ODC1 PABPC1 PABPC4 PAK4 PGRMC1 PGRMC2 PPFIBP1 RAB10 RAB5A RAB5C RAB8A RAF1 RDX RHOA RHOC SMARCC1 SMARCC2 SRSF4 SRSF6 STRN STRN3 STRN4 SYNCRIP TBC1D1 TBC1D4 THRAP3 TJP2 TLK1 TLK2 TPD52 TPD52L2 UGGT1 VDAC1 VDAC2 VDAC3 VIL1

Column: msb4100134-s8.xls-Sheet1-Unnamed_0
Caption: Supplementary Table IV
Genes (94): ARF6 ARHGDIA ARRB1 ATG10 ATG12 BCAS1 BIRC3 BRF2 CCNA1 CD40 CDK2 CDK4 CDK6 CFLAR CNBP CTNNBIP1 CUL2 DFFB DGKE DSP DYRK1A EIF3A EIF4E EIF4G1 EIF4G3 ELF3 ELOB GABARAPL2 GAPDH GSK3B GTF2A2 HLA-C HNF1A ILK JUP KAT2A MNAT1 MYC MYL6 MYO6 NEK9 NELFB ODC1 PAK2 PAK4 PCBD1 PFKFB2 PNKP POLR1E PPP4C PRPF6 PSMC4 PSMD10 PSMD12 PTEN PUF60 RANBP2 RANGAP1 RBX1 RHOA RIPK2 RNPS1 RUVBL1 RUVBL2 SF3B3 SKP1 SMARCA4 SNRNP40 SNRPB SNURF SRRM1 SRSF11 STK24 SUMO1 TBPL1 TLE5 TLK1 TLK2 TPM3 TRAF2 TRAF6 TRRAP UBA2 UBE2G2 ULK1 USF2 VDAC1 VDAC2 VHL XRCC1 YWHAB YWHAG YWHAQ YWHAZ

Column: msb4100134-s8.xls-Sheet1-Unnamed_1
Caption: Supplementary Table IV
Genes (209): ACP1 AKAP13 AKR1B1 AMFR ANXA2 APEX1 ARHGDIA ARHGEF2 ARHGEF7 ASF1B ATG12 ATG3 ATG5 ATM BAK1 BCR CALR CCNA1 CCNH CD40 CD44 CDC42 CDC45 CDK16 CDK2 CDKN2A CDKN2C CGN CLK2 CLK3 CS CTNNB1 CTNNBIP1 CUL1 CUX1 CYCS CYFIP1 DDX3X DFFA DHX9 DIAPH3 DYNLL1 EEF1D EHF EIF3K EIF4A1 EIF4A2 EIF4EBP1 EPB41 EPB41L3 ERC1 EWSR1 EZR FBL FBXO4 FKBP1A FRMD6 FSCN1 GABARAP GDI2 GIPC1 GTF2A1 GTF2I HDAC4 HNF1A HSPB1 HUWE1 IGF1R IKBKE IQGAP1 IQGAP2 ITGAL JAK1 JUP KIF1B KIF23 KLC3 LIG3 LSR LUC7L2 LUC7L3 LYN LYPLA1 MAP3K2 MARK3 MAX MCM2 MCM3 MET MICALL1 MOB4 MORF4L1 MORF4L2 MSH2 MSH6 MSN MYC MYCBP2 MYCN NEDD8 NEK6 NELFCD NKX2-1 NPM1 OAZ2 OGT PABPC1 PAK4 PARVA PARVB PCBD2 PCBP1 PCNA PFDN5 PFN2 PI4KB PIK3R1 PLP2 PLRG1 PNN POLR1B POLR2A POLR2H PPIG PPP2R2B PPP4R1 PRKCSH PRMT1 PRPF19 PRPF40A PRPF8 PSMA2 PSMA6 PSMB1 PSMB5 PSMC1 PSMC4 PSMC5 PSMC6 PSMD1 PSMD13 PTMA PTPN3 RAB11FIP2 RABGEF1 RACGAP1 RAF1 RALGPS2 RANBP1 RAP1A RASAL2 RB1 RCC1 RCC2 RNPS1 RPS16 RPS3A RUVBL2 S100A11 SAE1 SAMD4A SAMD4B SAP18 SELL SET SH3BP5L SHCBP1 SLC30A7 SMC1A SNCG SNRNP40 SNRPA1 SOD2 SON SQSTM1 SRPK1 SRRM1 SRSF1 SRSF11 SSB STMN1 SUPT16H TBC1D1 TBP TBPL1 TFRC TGFB1I1 TIAM1 TJP2 TLE3 TNFRSF14 TRA2B TRAF6 TSC1 TSC2 U2AF2 UBE2D3 UBE2I UBE2K UBE2L3 USF1 USO1 VDAC1 VHL WEE1 XRCC1 YWHAG YWHAZ ZBTB21

Column: msb4100134-s6.xls-supplementary_table_II-Unnamed_0
Caption: Supplementary Table II
Genes (313): ACP6 ACTR3B ACTR6 ADRB2 AGR2 AK1 AKR1B1 AKTIP AP1S1 AP2S1 ARF6 ARHGDIA ARPC1A ARRB1 ARRB2 ASB3 ASF1B ATG12 ATG5 ATIC AURKA BABAM2 BAK1 BCAR3 BCAS1 BCKDK BCL10 BEX4 BIN3 BRF2 BRK1 BSG BTG2 BZW1 CAB39 CAMK2A CASP4 CAV1 CCN4 CCNA1 CCNH CD2BP2 CD40 CDC20 CDC25B CDC42BPB CDK12 CDK14 CDK2 CDK2AP1 CDK4 CDK5RAP3 CDKN2C CENPH CFL1 CFLAR CHMP1A CHST12 CIAO1 CLEC3B CNBP CNKSR2 CNOT8 CNTF COPS3 CTNNBIP1 CUL2 DBNL DDX56 DEDD DEGS1 DEPP1 DFFA DGKB DGKE DKK1 DLG3 DNASE2 DNPEP DOCK4 DOK2 DRC4 DSTYK DUSP29 DYNLL1 EEF1A2 EFHD1 EID1 EIF1B EIF2B1 EIF3A EIF4A1 EIF4A2 EIF4EBP1 EIF6 EIPR1 ELF3 ELL ELOVL1 ENSA EPB41 EPHB2 EXT1 EXT2 FABP4 FADS1 FAM107A FANCC FASTKD4 FBXO11 FBXO4 FDFT1 FGF13 FIBP FKBP4 FTSJ1 GABARAPL2 GAPDH GH1 GIPC1 GNAS GNG3 GPR34 GPRC5C GSK3B GSTK1 HDAC3 HLA-A HLA-C HNF1A HNF4A HTR1E HUS1 ICA1 IKBKE ILK IRF1 JUP KCNIP4 KHK KLHDC2 KPTN KRT8 LGALS9 LRRK1 LXN LYAR MAGEA6 MAGEB2 MAGED1 MAST2 MCC MCRS1 MCTS1 ME2 MED7 MELK MEN1 MEST MLF2 MOB1A MOB4 MPDU1 MPG MYC NDN NEK6 NELFCD NFKBIL1 NME2 NPRL2 NTHL1 NUAK1 NUDT1 NUP98 OAZ2 OGG1 OSGEP OSTF1 PACSIN3 PAK2 PAK4 PAK5 PANK2 PARP3 PARVA PASK PELO PGRMC1 PHB2 PHLDA3 PHYH PINX1 PITPNA PKIG PLEKHB2 PLEKHJ1 PLRG1 PMVK PNKP POLR1E PON2 PPM1B PPP1CB PPP4C PPRC1 PRKAB1 PRKAR1A PRKRA PSMC4 PSMD10 PSMD13 PSMD6 PSPH PSTPIP1 PTEN PTP4A2 PTP4A3 PUF60 RAB10 RAB11A RAB17 RAB25 RAB5C RAB5IF RAD51 RAD51C RAD51D RANBP3 RARA RFXANK RGS10 RGS2 RGS20 RIOK3 RIPK2 RNF167 RNPS1 ROCK2 RPRM RRBP1 RTCA RUNX1T1 RUVBL1 RUVBL2 SAE1 SAP18 SEPTIN2 SERINC3 SGK1 SIRT2 SLA SMNDC1 SMYD2 SMYD3 SNAI1 SNCG SNRK SNRNP40 SNRPB SNURF SOD2 SPOP STAT1 STK16 STK24 STK36 STK38L STYXL1 SUSD2 TAGLN TBPL1 TCEAL1 TCEAL9 TFE3 TIMM13 TIMP2 TLE5 TMBIM4 TNFAIP8 TNFRSF10D TNFRSF14 TNIK TOR1A TRAF6 TRDMT1 TRIP6 TSC22D1 TSPAN17 TSPAN7 TTBK1 TTC4 TUSC2 TWF2 UBAC1 UBE2G2 UBE2I UBE2M ULK1 UQCRC1 USF2 VDAC1 VHL VRK3 WRAP73 XRCC1 YWHAB YWHAG YWHAQ YWHAZ ZNF143 ZNF277 ZNRD2

Column: msb4100134-s6.xls-supplementary_table_II-Unnamed_1
Caption: Supplementary Table II
Genes (1661): AAR2 AARS1 AASDHPPT ABCB1 ABCC10 ABCD3 ABCE1 ABCF1 ABO ABRAXAS2 ACACA ACAT1 ACAT2 ACIN1 ACLY ACOT13 ACOT2 ACP1 ACP6 ACTR1A ACTR2 ACTR3 ADAR ADRM1 ADSS2 AFDN AFP AHCY AHI1 AHSA1 AIFM1 AIMP1 AIMP2 AK2 AKAP11 AKAP13 AKAP17A AKAP6 AKAP8L AKAP9 AKR1B1 AKR7A2 ALDH9A1 ALDOB ALPI ALPL ALS2 AMFR AMOTL1 AMY1A ANAPC2 ANKRD6 ANKS1A ANXA1 ANXA2 AP1S1 AP1S2 AP2A1 AP2B1 AP2S1 AP3B1 AP3D1 AP4B1 APC2 APEH APEX1 API5 APOBEC3C APOD APRT ARAF ARCN1 ARF6 ARFGEF1 ARHGEF16 ARHGEF2 ARHGEF7 ARL1 ARMC6 ARMC8 ARPC1A ARPC1B ARPC2 ARPC3 ARPC4 ARPC5 ARPC5L ARR3 ARRB1 ASAP2 ASF1B ASNS ASPM ASXL2 ATAD3A ATAD3B ATE1 ATG10 ATG16L1 ATG3 ATG4B ATG5 ATIC ATM ATP1A4 ATP1B3 ATP2A2 ATP2A3 ATP5F1D ATP5MF ATP5MG ATP5MK ATP5PB ATP5PO ATP6V1A ATP6V1E1 ATP6V1H ATRX ATXN10 ATXN2 ATXN2L AUP1 AXIN1 AZIN1 B4GALNT2 BABAM1 BAG2 BAG6 BAIAP2 BANF1 BARHL1 BAZ1B BCAP31 BCAS2 BCCIP BCKDHA BCLAF1 BCR BIRC5 BOLA1 BOP1 BPIFB3 BPNT1 BRAF BRCC3 BRIX1 BTAF1 BTF3 BUB3 BUD23 BZW1 BZW2 C1orf35 C2CD5 C3 CAB39 CAB39L CACNA1B CACNA2D3 CACTIN CALM3 CALML5 CALR CAMK2A CAMK2B CAMK2D CAP2 CAPRIN1 CAPZA1 CAPZA2 CAPZB CARHSP1 CASP4 CASP7 CBR1 CBR3 CC2D2B CCAR2 CCDC47 CCDC59 CCDC6 CCDC88A CCL14 CCNA1 CCNL2 CCNY CD2BP2 CD44 CD81 CDAN1 CDC37 CDC42 CDC45 CDC5L CDIN1 CDK11B CDK15 CDK16 CDK17 CDK2 CDK2AP1 CDK4 CDK5RAP3 CDK6 CDKN2A CDKN2C CDO1 CEBPZ CENPF CEP135 CEP162 CEP78 CERS2 CFAP20 CGN CHAF1A CHAF1B CHD1 CHD5 CHD6 CHMP5 CIAO1 CIAO2B CIRBP CISD1 CLASP1 CLASP2 CLEC3B CLIC1 CLIC4 CLIC5 CLK1 CLK2 CLK3 CLN5 CLPP CLPX CLTC CMPK1 CMTM6 CMYA5 CNBP CNIH4 CNNM3 CNNM4 CNOT10 CNOT6L CNP CNPY2 CNTF COL12A1 COMT COPB2 COPE COPG1 COPG2 COPS2 COPS3 COPS4 COPS6 COPZ1 COQ8A CORO1A COTL1 COX4I1 COX5A COX5B COX6B1 COX6C COXFA4 CPSF1 CPSF2 CPSF3 CPSF6 CPVL CRB1 CRK CRNKL1 CRTC2 CRYZ CS CSMD1 CSNK1D CSNK1E CSNK2A1 CSNK2A2 CSNK2B CST1 CST4 CSTB CSTF3 CTNNB1 CTNNBIP1 CTPS1 CTSA CUL1 CUL2 CUL4A CUL5 CUTA CUX1 CYB5A CYB5B CYCS CYFIP1 CYFIP2 CYP1B1 CYP4B1 CYP4F8 CYRIB DAD1 DAP3 DARS1 DBNL DBT DCAF7 DCD DCPH1 DCTN1 DCTN2 DCTPP1 DCUN1D1 DCXR DDB1 DDOST DDRGK1 DDT DDX18 DDX19B DDX20 DDX21 DDX23 DDX24 DDX27 DDX3X DDX41 DDX5 DDX50 DDX54 DDX6 DENND4A DEPP1 DERA DES DFFA DFFB DHCR7 DHPS DHX36 DHX37 DHX38 DHX57 DHX9 DIABLO DIAPH3 DIMT1 DIS3 DKC1 DLAT DLD DLST DMBT1 DNAH5 DNAH7 DNAJA1 DNAJA3 DNAJB1 DNAJB11 DNAJB6 DNAJC11 DNAJC8 DNM2 DNPEP DNPH1 DOCK2 DOK2 DPCD DPM1 DRG1 DSG1 DSP DST DSTN DSTYK DTYMK DUSP29 DUSP3 DUT DYNC1H1 DYNC1I2 DYNLL1 DYNLL2 DYNLRB1 DYRK1A E2F7 EBNA1BP2 ECH1 ECHS1 ECI1 ECPAS ECT2 EDEM1 EEA1 EEF1B2 EEF1D EEF1E1 EFHD1 EFTUD2 EHD4 EHF EIF1 EIF1AX EIF1B EIF2B1 EIF2B3 EIF2B5 EIF2S1 EIF2S3 EIF3A EIF3D EIF3E EIF3F EIF3G EIF3H EIF3I EIF3J EIF3L EIF3M EIF4E EIF4E2 EIF4EBP1 EIF4G1 EIF4G2 EIF4G3 EIF4H EIF5 EIF6 EIPR1 ELAC2 ELOB ELOC ELP1 EMC1 EML2 EML4 ENSA ENTR1 EPB41 EPB41L2 EPB41L3 EPB41L5 EPPK1 EPRS1 ERC1 ERG28 ERH ERLEC1 ERP29 ERP44 ESD ESRRB ETF1 ETFA ETFB EWSR1 EXOC1 EXOC3 EXOC4 EXOC6 EXOSC4 EXT2 EZR F8 FABP5 FAF2 FAM120B FAM162A FAR1 FASTKD2 FASTKD4 FAU FBL FBLN1 FBXW11 FDFT1 FES FGD2 FGFR1 FH FHL1 FIP1L1 FKBP1A FKBP3 FLG FLNB FLNC FLRT3 FNTA FNTB FOXK1 FOXP4 FRMD6 FRYL FSBP FSCN1 FTO FTSJ3 FUBP1 FURIN FUS FXR2 G3BP1 G3BP2 GABARAP GABARAPL2 GANAB GAPDHS GART GBF1 GCLM GCN1 GDI1 GDI2 GEMIN4 GEMIN5 GET4 GFPT1 GGT7 GID8 GIGYF2 GIT1 GIT2 GLB1 GLOD4 GLRX3 GLRX5 GLS GLUD1 GLUL GMFB GMPPB GMPS GNAI3 GNB1 GNB2 GNG12 GNL2 GNPDA1 GOLGA4 GOLGB1 GOT1 GOT2 GPATCH8 GPR155 GPS1 GPS2 GRB2 GRPEL1 GRSF1 GRWD1 GSK3A GSK3B GSKIP GSN GSPT1 GSTK1 GSTM3 GSTO1 GTF2A1 GTF2A2 GTF2I GTF3C1 GTF3C3 GTF3C5 GTPBP4 GYS1 H1-3 H1-6 H2BC21 H3C14 H3C7 HACD3 HADH HADHA HARS1 HAS1 HAX1 HBA2 HBG1 HDAC1 HDAC2 HDAC4 HDAC7 HDLBP HECTD1 HELLS HERC1 HERC2 HIGD1A HINT1 HIVEP2 HLA-B HLA-G HLTF HMGB2 HMGB3 HMGCS1 HNRNPA0 HNRNPA3 HNRNPAB HNRNPC HNRNPDL HNRNPH3 HNRNPL HNRNPM HNRNPR HNRNPUL1 HOOK1 HPRT1 HSD17B11 HSD17B4 HSDL2 HSPA4L HSPB1 HSPBP1 HSPE1 HTATSF1 HTR1B HTRA2 HUWE1 HYOU1 HYPK IARS1 IBTK IDH3B IER3IP1 IFT22 IFT25 IFT88 IGBP1 IGF1R IGF2BP1 IGF2BP2 IGF2R ILK IMMT IMPDH2 INVS IPO11 IPO4 IPO9 IQGAP1 IQGAP2 IRS2 ISCU ISG15 ISYNA1 ITFG2 ITGAL ITSN1 ITSN2 JAK1 JMJD1C JPH3 JUP KARS1 KAT2A KATNA1 KATNB1 KCNIP2 KCTD12 KCTD5 KDELR1 KDELR2 KHK KHSRP KIAA0930 KIF14 KIF1B KIF20B KIF23 KIF4A KIF5B KIF5C KIFBP KIFC3 KLC1 KLC2 KLC3 KLC4 KLHDC3 KMT2C KMT5B KNTC1 KPNA1 KPNA3 KPNA4 KPNA6 KPTN KRT18 KRT31 KRT32 KRT33B KRT34 KRT35 KRT36 KRT37 KRT38 KRT77 KRT78 KRT82 KRT85 KRTAP11-1 KRTAP19-5 KRTAP9-2 KRTAP9-3 KRTCAP2 LAGE3 LAMA3 LAMA4 LARP4B LARS1 LBR LCN1 LEF1 LETM1 LGALS1 LGALS3BP LGTN LHPP LIG3 LIG4 LIMS1 LIPM LMAN1 LMNB1 LNPK LONP1 LOXHD1 LRBA LRFN1 LRP1 LRPPRC LRRC59 LSM10 LSM2 LSM4 LSR LTA4H LTF LTN1 LUC7L LUC7L2 LUC7L3 LUZP1 LXN LYAR LYN LYPLA1 LYZ MACF1 MAD2L1 MAGEA6 MAGED2 MAGI1 MAGOH MALT1 MAML3 MANF MAP2K1 MAP2K2 MAP2K5 MAP3K2 MAP3K20 MAP4 MAPK1 MAPK3 MAPKAP1 MAPKAPK2 MAPRE1 MAPRE2 MARCKS MARK1 MARK2 MARK3 MAT2A MATR3 MAX MCC MCM2 MCM3 MCM4 MCM5 MCM6 MCM7 MCTS1 MDN1 MEST MET METAP1 METTL13 MFAP1 MFN1 MIA2 MICALL1 MICOS13 MIF MKKS MKLN1 MLEC MMS19 MMS22L MNAT1 MOB1A MOB3B MOB4 MORF4L1 MORF4L2 MOV10 MPRIP MRPL12 MRPL13 MRPL14 MRPL23 MRPL24 MRPL40 MRPL41 MRPL43 MRPL44 MRPL57 MRPL58 MRPS10 MRPS14 MRPS16 MRPS17 MRPS18B MRPS22 MRPS23 MRPS24 MRPS25 MRPS34 MRPS5 MRPS7 MRPS9 MRTO4 MSH2 MSH6 MSN MT-CO2 MTDH MTFP1 MTHFD1 MTHFD1L MTHFD2 MTMR4 MTPN MTR MTREX MTX1 MYBBP1A MYCBP MYCBP2 MYCBPAP MYCN MYDGF MYH1 MYH10 MYH11 MYH13 MYH2 MYH4 MYH6 MYH7 MYH8 MYH9 MYL6 MYO18A MYO1A MYO1B MYO1C MYO1D MYO5A MYO6 NAA15 NAE1 NANS NAP1L1 NAP1L5 NAPA NARS1 NASP NAXE NCAPG2 NCAPH NCBP1 NCBP2 NCDN NCKAP1 NCKIPSD NDRG1 NDUFA6 NDUFA9 NDUFAF1 NDUFB6 NDUFS1 NEB NEDD8 NEK7 NEK9 NELFB NELFE NFATC2 NFKBIL1 NHP2 NIPSNAP1 NIPSNAP2 NKAP NLRC3 NME3 NOD1 NOL3 NOLC1 NOM1 NOP56 NOSIP NPEPPS NPM1 NRBP1 NRDE2 NSF NTMT1 NUBP2 NUDC NUDT1 NUDT11 NUDT21 NUDT5 NUF2 NUP133 NUP155 NUP160 NUP188 NUP205 NUP43 NUP93 NUTF2 NXN NXT1 OAT OBI1 ODC1 OGFR OGT OLA1 OPA1 OR10J1 ORMDL1 OSBPL3 OSR1 OSTC OSTF1 OTUB1 OTUD4 OTUD7A P4HB PA2G4 PABPC1 PABPC3 PABPC4 PADI4 PAFAH1B2 PAICS PAK1 PAK4 PAK6 PANK2 PAPSS2 PARD3 PARP1 PARP11 PARVA PARVB PAWR PAX7 PCBD1 PCBD2 PCBP1 PCBP3 PCDHB5 PCED1A PCGF6 PCMT1 PCNA PDCD10 PDCD11 PDCD4 PDCD5 PDCD6IP PDCD7 PDHA1 PDHB PDIA4 PDIA6 PDLIM1 PDS5A PDS5B PDXK PER2 PES1 PFAS PFDN1 PFDN2 PFDN4 PFDN5 PFDN6 PFKFB2 PFKFB3 PFKL PFKM PFKP PFN2 PGAP1 PGD PGM2 PGRMC1 PGRMC2 PHACTR3 PHB2 PHF6 PHLDA3 PHPT1 PHYH PI4KB PIGR PIK3C3 PIK3R1 PIK3R4 PIN1 PIN4 PIP PIP4K2B PIP5K1B PITPNB PKD1L3 PLA2G4A PLD2 PLEC PLEKHJ1 PLOD2 PLOD3 PLP2 PLS1 PLS3 PMPCB PMVK PNKP PNMA2 PNN PNPT1 POLD1 POLDIP2 POLE POLQ POLR1A POLR1B POLR1C POLR2A POLR2B POLR2E POLR2H PON2 POP1 POP7 POU3F3 PPAN PPFIBP1 PPIB PPIG PPIH PPL PPM1A PPM1B PPM1G PPP1R11 PPP1R12A PPP1R2 PPP1R3D PPP1R7 PPP1R8 PPP2CB PPP2R1A PPP2R2A PPP2R2B PPP4C PPP4R1 PPP4R2 PPP4R3A PPP6C PRDX5 PREP PREX1 PRKAB2 PRKACA PRKAR1A PRKCSH PRMT1 PRP4K PRPF19 PRPF3 PRPF4 PRPF40A PRPF6 PRPF8 PRPSAP1 PRSS2 PSAT1 PSD PSMA1 PSMA2 PSMA3 PSMA6 PSMA7 PSMB1 PSMB3 PSMB4 PSMB5 PSMB6 PSMB7 PSMC1 PSMC2 PSMC3 PSMC4 PSMC5 PSMC6 PSMD1 PSMD10 PSMD11 PSMD12 PSMD13 PSMD14 PSMD2 PSMD3 PSMD4 PSMD6 PSMD7 PSMD8 PSME2 PSME3 PSPC1 PSPH PSTPIP1 PTBP3 PTH2R PTK2 PTMA PTOV1 PTP4A1 PTP4A2 PTPN3 PTPRF PTPRS PUF60 PURA PWP1 PYCR2 PYGB PYGL PYGM QTRT1 RAB10 RAB11A RAB11B RAB11FIP1 RAB11FIP2 RAB14 RAB1B RAB21 RAB25 RAB2A RAB35 RAB3A RAB3GAP1 RAB3GAP2 RAB5A RAB5C RAB6A RAB8A RABEP1 RABGAP1 RABGEF1 RAC1 RACGAP1 RAD23A RAD50 RAF1 RAI14 RALGPS2 RANBP1 RANBP10 RANBP2 RANBP3 RANBP6 RANBP9 RANGAP1 RAP1A RAP1B RAPGEF2 RARS1 RARS2 RASAL2 RASGRF1 RASGRF2 RASGRP1 RASGRP3 RB1 RB1CC1 RBBP4 RBBP7 RBFOX1 RBL1 RBM25 RBM39 RBM8A RBMX RBX1 RCC1 RCC2 RCN2 RDX RFC1 RFC2 RFC3 RFC4 RFC5 RFXANK RGS10 RGS20 RHEB RHOA RHOC RHPN2 RIDA RIMS1 RNF123 RNF167 RNF213 RNPS1 RO60 ROCK2 RPA3 RPAP1 RPF2 RPGRIP1 RPL18A RPL21 RPL22 RPL23A RPL24 RPL26 RPL28 RPL29 RPL3 RPL31 RPL32 RPL34 RPL35 RPL35A RPL36 RPL36A RPL37 RPL37A RPL38 RPL7L1 RPN1 RPN2 RPRD1A RPRM RPS10 RPS11 RPS14 RPS16 RPS19 RPS21 RPS26 RPS28 RPS29 RPS3A RPS6KA3 RPS9 RRM1 RRP12 RRP15 RRP1B RRS1 RSL24D1 RSU1 RTCA RTF1 RTF2 RTN3 RTN4 RUVBL1 RUVBL2 S100A11 S100A3 S100A7 S100A8 S100A9 SAE1 SAMD4A SAMHD1 SAP18 SAR1A SARS2 SART1 SART3 SBDS SCG5 SCP2 SDAD1 SDHA SDHB SEC11A SEC13 SEC22B SEC23A SEC23B SEC61A1 SEC63 SEPHS1 SEPTIN2 SEPTIN4 SEPTIN7 SERPINB3 SERPINB4 SERPINH1 SET SF3A1 SF3A3 SF3B1 SF3B2 SF3B3 SF3B4 SFSWAP SFXN1 SFXN4 SGK1 SGO2 SGPL1 SGTA SH2D4A SH3BP4 SHC2 SHCBP1 SHMT2 SIPA1 SIRT2 SKIC2 SKP1 SLC16A1 SLC1A5 SLC25A1 SLC25A10 SLC25A12 SLC25A22 SLC27A4 SLC30A7 SLC35B2 SLC39A7 SLC3A2 SLC4A7 SLIRP SLK SLMAP SMARCA2 SMARCA4 SMARCAD1 SMARCC1 SMARCC2 SMC1A SMC2 SMC3 SMC4 SMC5 SMG1 SMIM11 SMN2 SMS SMYD2 SNCG SND1 SNIP1 SNRNP200 SNRNP40 SNRNP48 SNRNP70 SNRPA SNRPA1 SNRPB2 SNRPF SNRPG SNU13 SNX2 SNX3 SNX9 SOD2 SON SORBS1 SORD SORT1 SPAG9 SPG7 SPIN3 SPIRE1 SPRR1B SPRR2A SPTLC1 SQSTM1 SREK1 SRGAP2 SRM SRP14 SRP68 SRP72 SRP9 SRPK1 SRPK2 SRPRB SRRM1 SRRM2 SRRT SRSF1 SRSF10 SRSF11 SRSF2 SRSF3 SRSF4 SRSF6 SRSF7 SSB SSR1 SSR3 SSR4 SSRP1 ST13 STAG2 STAT1 STIP1 STK16 STK24 STK25 STK32C STK4 STMN1 STOM STOML2 STRAP STRIP1 STRN STRN3 STRN4 SUCLG1 SUCO SUMO1 SUMO3 SUN2 SUPT16H SURF4 SYMPK SYNCRIP SYNE2 SYNJ2BP TACC2 TAF1L TAGLN TAGLN2 TALDO1 TARDBP TARS1 TBC1D1 TBC1D15 TBC1D4 TBCA TBCE TBP TBR1 TCHH TCOF1 TEAD3 TFAM TFB2M TFRC TGFB1I1 TGM3 THOP1 THRAP3 TIAM1 TIMM13 TIMM17A TIMM23 TIMM50 TIMM8A TIMM8B TJP2 TKT TLE1 TLE3 TLE5 TLK1 TLK2 TMBIM6 TMED10 TMED2 TMED9 TMEM11 TMEM147 TMEM33 TMEM38B TMEM97 TMX1 TNPO2 TNPO3 TOMM22 TOMM34 TOMM40 TONSL TP53BP1 TP53RK TPD52 TPD52L2 TPM2 TPM3 TPP2 TPR TPT1 TRA2A TRA2B TRAF2 TRAP1 TRIM23 TRIM28 TRIM56 TRIO TRIP11 TRIP6 TRMT112 TRPV5 TRRAP TSC1 TSC2 TSC22D3 TSFM TSN TSNAX TSPAN7 TTBK2 TTI1 TTN TUBG2 TUBGCP3 TUFM TWF1 TWF2 TXN TXNDC17 TXNL1 TYMS U2AF1 U2AF2 U2SURP UBA2 UBA3 UBAC1 UBE2D1 UBE2D3 UBE2F UBE2I UBE2K UBE2L3 UBE2M UBE2N UBE2V1 UBE2V2 UBE3C UBE4A UBR4 UBR5 UCHL1 UCHL5 UCK2 UCKL1 UFL1 UGGT1 UGGT2 UGP2 ULK2 UMPS UNC13A UNC79 UNG UQCC2 UQCRC2 UQCRFS1 USF1 USO1 USP11 USP14 USP15 USP24 USP5 USP7 USP8 USP9X USP9Y VAMP3 VAMP7 VANGL2 VAPA VARS2 VCP VDAC1 VDAC2 VDAC3 VIL1 VPS18 VPS26A VPS35 VPS39 VTA1 WDR1 WDR26 WDR33 WDR5 WEE1 WNK1 WWC2 XIRP2 XPO4 XPO5 XPO6 XPO7 XRCC1 XRCC4 YAP1 YARS1 YARS2 YTHDC2 YTHDF1 ZBTB21 ZBTB24 ZC3H15 ZC3HC1 ZER1 ZFP91 ZMPSTE24 ZNF277 ZNF638 ZNG1B ZNRD2 ZRANB2 ZW10
